Paper: PMC13553427
Gene lists read by software from the paper's tables and supplementary files (Rummagene). Names were converted to human gene symbols, whatever the organism studied; row order is not kept.

Column: Table_1.docx-3-Table_S3_Differential_expression_analysis_between_atopic_dermatitis_and_normal_skin_samples
Genes (517): A2M, AAK1, ABHD12, ACAA1, ACAP2, ADAM15, ADAM28, ADAP2, ADIPOR1, AFF3, AFF4, AGPAT2, AKAP9, AKIRIN1, AKR7A2, ANKLE2, ANKRD37, ANP32B, AOAH, AP1S2, APAF1, AREG, ARHGAP24, ARHGAP4, ARHGAP5, ARHGAP6, ARHGEF2, ARL4A, ARL5A, ARL5B, ARRDC2, ATF3, ATP1A1, ATP1B1, ATP5F1D, ATP6V0A1, AVPI1, B4GALT1, BAG1, BAG3, BCL2A1, BCL3, BCL7B, BIN1, BLTP1, BRD2, BRI3, BTG2, BTG3, C1QA, C1QBP, C3AR1, C5AR1, C5orf24, CACUL1, CALHM6, CAMK1, CASC3, CASP1, CCDC170, CCDC50, CCDC80, CCDC85B, CCDC93, CCL3, CCL3L1, CCL4, CCL4L2, CCND2, CCND3, CCRL2, CD14, CD163, CD302, CD55, CD83, CDC42EP2, CDC42EP3, CEBPB, CEBPD, CFD, CFP, CHCHD10, CHD1, CHD2, CHLSN, CHRAC1, CKS2, CLTB, CMTM3, CMTM7, CNRIP1, COLEC12, COLGALT1, COTL1, COX5A, CPED1, CREG1, CREM, CRTAP, CRYL1, CSF1R, CSRNP1, CST3, CX3CR1, CXCL1, CXCL12, CXCL2, CXCL3, CXCL8, CYBB, CYC1, DAB2, DAP, DDIT3, DDX3X, DEPTOR, DIPK2A, DNAAF9, DNAJA1, DNAJB4, DNAJC1, DOCK8, DPEP2, DPP7, DUSP2, EGR1, EHD1, EHD4, EIF4A3, EIF4EBP3, EIF5, EPN1, EPS8, EPSTI1, ETS2, ETV3, FAAP20, FAM111A, FAM174C, FAM50A, FAM53C, FCER1A, FCGR2A, FCGR2B, FCGRT, FCHSD2, FCN1, FILIP1L, FKBP4, FLI1, FLT3, FNBP4, FOLR2, FOSB, FOSL1, FOSL2, FOXO3, FRMD4B, FTH1, FUCA1, G0S2, GAA, GADD45B, GADD45GIP1, GAS6, GAS7, GATM, GEM, GFRA2, GIMAP4, GK, GLA, GLUD1, GNB2, GNPTG, GPCPD1, GPR132, GPR155, GPR183, GPR34, GRB2, GRINA, GTF2B, GTF3A, GUK1, GYPC, H1-0, H2AZ2, H4C3, HBEGF, HDAC9, HEBP1, HERC2, HERPUD1, HINT2, HIVEP1, HLA-DOA, HLA-DRB5, HMG20B, HMGA1, HMGN1, HPCAL1, HSF1, ICAM1, IDH2, IER3, IFNGR2, IFRD1, IGF1, IGFBP4, IGFBP5, IGFBP7, IL10, IL10RA, IL13RA1, IL17RA, IL1B, IL1R2, INSIG1, IRF1, IRF8, ITM2B, ITSN1, ITSN2, IVNS1ABP, JAK1, JAK2, JMJD1C, JMJD6, JOSD1, JUNB, KDELR2, KDM6B, KIF1B, KLF10, KLF2, KLF3, KLF4, LAGE3, LAIR1, LILRB2, LILRB5, LPCAT2, LRIF1, LRMDA, LRP1, LRRC58, LRRFIP2, LYN, LYVE1, MAFB, MAFF, MAP1LC3B, MAP2K3, MAP3K8, MARCO, MAT2A, MBP, MCL1, MCOLN1, MCTP1, MCUB, MCUR1, ME1, MEF2A, MEF2C, MEF2D, MEPCE, METTL21A, METTL9, MGLL, MGP, MID1IP1, MKNK2, MMP19, MMP24OS, MMP9, MPST, MRC1, MS4A7, MSR1, MSRA, MTCH1, MTMR14, MZT2A, MZT2B, NAAA, NAPRT, NBPF14, NBPF26, NCF1, NCF4, NCOR1, NDUFAF8, NEK7, NENF, NFE2L2, NFKBIA, NFKBID, NFKBIE, NFKBIZ, NHERF1, NICOL1, NINJ1, NIPSNAP2, NLRP1, NLRP3, NME4, NOTCH2NLA, NR4A1, NR4A2, NR4A3, NRIP1, NRROS, NSUN6, NT5C, NTAN1, NUMA1, OAS1, OSBPL1A, OTULINL, OXSR1, PABPC4, PANK2, PAPSS2, PARVB, PAXX, PDCD2, PDE4B, PDGFB, PER1, PER3, PFKFB3, PFN1, PGLS, PHACTR1, PID1, PIK3AP1, PIK3R1, PIM2, PIM3, PITHD1, PLAU, PLAUR, PLBD1, PLCB2, PLD3, PLD4, PLEK, PLEKHO1, PMAIP1, PMP22, PNPLA2, PNRC2, POLR1F, POLR2A, POU2F2, PPIF, PPM1G, PPP1R10, PPP1R15A, PPP1R15B, PRELID1, PRKCD, PRMT9, PSIP1, PSTPIP1, PTGER3, PTGER4, PTGES2, PTGS2, PTMS, PTPN18, PXDC1, PYURF, RAB20, RAB32, RAB4A, RAB5IF, RAC1, RALGAPA1, RALGDS, RANBP1, RAPH1, RASGEF1B, RASSF5, RBBP8, RBM17, RBM33, RBM47, RC3H1, RCOR1, RCSD1, REEP3, REL, RELB, RELL1, RERE, RGCC, RGL1, RHOB, RILPL2, RIN3, RIPK2, RNASET2, RNF115, RNF130, RNF145, RNF166, RNF24, RPS2, RTN1, SCARB2, SELENOK, SELENOP, SERP1, SERPING1, SERTAD1, SGMS1, SH3BP5, SH3KBP1, SKIL, SLBP, SLC15A3, SLC25A19, SLC25A24, SLC40A1, SLC43A2, SLC4A7, SLC66A3, SLC7A7, SLC8A1, SLFN11, SMARCB1, SMCHD1, SNX10, SNX18, SNX9, SOCS3, SOD2, SPAG9, SQSTM1, SRSF9, ST3GAL1, ST6GAL1, STAB1, STARD8, STAT2, STK38, STUB1, STX11, SURF1, SYAP1, TAGAP, TAMALIN, TBC1D14, TBC1D7, TBC1D9, TCEA3, TFRC, TGFBR2, TGIF1, TIPARP, TLR2, TLR4, TMEM123, TMEM160, TMX4, TNF, TNFAIP2, TNFAIP3, TNFRSF10B, TNFRSF1B, TNS1, TOB2, TOR3A, TP53BP2, TPRA1, TRAF1, TRAPPC5, TRIM8, TSC22D2, TSPAN3, TSPYL2, UBAP1, UBE2D1, UBN1, UBXN11, UQCC5, UQCRFS1, UROS, USP36, USP48, UVRAG, VAT1, VEGFA, VPS37B, VPS4A, VSIG4, VSIR, WASF2, WIPI2, WSB1, WWP1, XBP1, YPEL2, ZBTB1, ZC3H12A, ZFAND3, ZFAND5, ZFP36L2, ZNF331, ZNF503, ZNF511, ZRSR2, ZYX

Column: Table_1.docx-5-Table_S5_Pseudotime-Associated_Highly_Variable_Genes_Identified_by_GAM_Analysis
Genes (1385): A2M, AAK1, AASDHPPT, ABCA1, ABCA6, ABHD12, ABHD2, ABHD5, ABI3, ABL2, ACAP2, ACOT13, ACOT7, ACP5, ACTA2, ACTB, ACTG1, ACTL6A, ACTN1, ADA2, ADAM10, ADAM15, ADAM28, ADAMTSL4, ADAP2, ADCY7, ADGRE2, ADIPOR1, ADM, AFF1, AFF3, AGPAT2, AGTRAP, AIF1, AKAP9, AKR1B1, ALOX15, ALOX5, ALOX5AP, AMD1, ANAPC13, ANKH, ANKRD28, ANKRD37, ANO6, ANP32B, ANPEP, ANTXR2, ANXA1, ANXA3, ANXA4, AOAH, AP1B1, AP1S2, APAF1, APLP2, APOC1, APOC2, APOD, APOE, AQP3, AQP9, ARAP1, AREG, ARF6, ARHGAP15, ARHGAP18, ARHGAP24, ARHGAP4, ARHGAP5, ARHGAP6, ARHGEF1, ARHGEF12, ARHGEF6, ARID3A, ARIH1, ARL14EP, ARL4A, ARL4C, ARL4D, ARL5A, ARL5B, ARMCX3, ARPIN, ARRDC3, ASAH1, ASGR1, ASGR2, ASPH, ATF3, ATM, ATOX1, ATP13A3, ATP1A1, ATP1B1, ATP1B3, ATP2A2, ATP2B1, ATP2B4, ATP5F1D, ATP6V0A1, ATP6V0C, ATP6V1B2, ATP6V1C1, ATP6V1D, ATP6V1G1, ATP8B4, AVPI1, AZIN1, B3GNT5, B4GALT1, BAG1, BAG3, BAG5, BASP1, BATF, BATF3, BAZ2A, BBIP1, BCL2A1, BCL3, BCL6, BCOR, BEST1, BEX4, BHLHE40, BIN2, BIRC2, BLCAP, BLNK, BLTP1, BLTP2, BLVRB, BNIP3L, BRAF, BRD2, BRI3, BTG1, BTG2, C12orf75, C19orf33, C1QA, C1QB, C1QC, C1orf162, C3AR1, C6orf62, C9orf72, CACUL1, CALHM2, CALHM6, CALM1, CALML5, CALR, CALU, CARD9, CARHSP1, CARM1, CASP1, CASP3, CAV1, CAVIN2, CAVIN3, CCDC167, CCDC170, CCDC50, CCDC6, CCDC85B, CCL13, CCL19, CCL20, CCL22, CCL24, CCL27, CCL3, CCL3L1, CCL4, CCL4L2, CCL5, CCND1, CCND2, CCNH, CCNL1, CCNT2, CCR1, CCR2, CCR7, CD14, CD163, CD163L1, CD1A, CD1B, CD1C, CD1E, CD200R1, CD207, CD209, CD300A, CD300C, CD300E, CD302, CD36, CD37, CD4, CD40, CD47, CD48, CD52, CD55, CD58, CD63, CD68, CD69, CD83, CD84, CD8A, CD9, CD93, CDC20, CDC42EP2, CDC42EP3, CDCP1, CDH1, CDKN1C, CDV3, CEBPA, CEBPB, CEBPD, CEBPZOS, CEMIP2, CERS2, CERS6, CFD, CFP, CHCHD1, CHCHD10, CHCHD5, CHD1, CHD2, CHMP1B, CINP, CISD3, CISH, CITED2, CKLF, CKS2, CLCA2, CLEC10A, CLEC11A, CLEC12A, CLEC2B, CLEC4A, CLEC5A, CLECL1, CLN8, CLPTM1, CMKLR1, CMTM3, CMTM7, CNOT1, CNRIP1, CNTRL, COL17A1, COL1A1, COL1A2, COL3A1, COL5A2, COL6A1, COL6A2, COL6A3, COL6A5, COL6A6, COLEC12, COLGALT1, COMMD2, COMMD4, CORO1A, CORO7, COTL1, COXFA4L3, CPM, CPVL, CRABP1, CRABP2, CREB5, CREG1, CREM, CRIP1, CRIP2, CRLF2, CRTAP, CRYL1, CSF1R, CSF2RB, CSF3R, CSGALNACT2, CSRNP1, CSRP2, CST6, CTSB, CTSD, CTSL, CTSS, CTSW, CTTNBP2, CUL4A, CX3CR1, CXADR, CXCL1, CXCL11, CXCL2, CXCL3, CXCL8, CXCR4, CYBB, CYBRD1, CYCS, CYP1B1, CYP27A1, CYRIA, CYTH1, CYTH4, DAB2, DAPP1, DBI, DCAF12, DCAF6, DCD, DCT, DDIT3, DDIT4, DDX27, DDX3X, DDX3Y, DENND1B, DENND4A, DERL2, DGKA, DGKZ, DHRS9, DHX15, DIPK2A, DLGAP4, DMAC1, DMXL2, DNAJA1, DNAJA4, DNAJB4, DNAJB6, DNAJC9, DNASE1L3, DNM2, DNMT1, DNPH1, DOCK11, DOCK2, DOK2, DPM2, DPYSL2, DSC2, DSG1, DSG3, DTX3L, DUSP1, DUSP2, DUSP3, DUSP4, DUSP5, DUSP6, DYNLT1, EAPP, ECM1, EEA1, EED, EFCAB14, EFHD2, EGLN3, EGR1, EGR2, EHD1, EHD4, EIF2AK2, EIF4A3, EIF4E, EIF4EBP2, EIF4EBP3, ELAVL1, ELL, ELL2, EMB, EMILIN2, EMP1, EMP3, ENC1, ENO3, ENTPD1, EP300, EPB41L3, EPN1, EPS8, EPSTI1, EREG, ERGIC2, ERO1A, ETNK1, ETS2, ETV3, EVI2A, EVI5, EVL, EXOC6, EZR, F13A1, FABP4, FAM107B, FAM110A, FAM111A, FAM50A, FAM53C, FAR1, FBP1, FCER1A, FCER1G, FCER2, FCGBP, FCGR1A, FCGR2A, FCGR2B, FCGR3A, FCGRT, FCN1, FDX1, FES, FGD2, FGD4, FGFBP1, FGL2, FHOD1, FILIP1L, FKBP15, FKBP3, FKBP4, FLI1, FLT1, FNBP4, FNIP2, FOLR2, FOS, FOSB, FOSL2, FOXO3, FPR1, FPR3, FRMD4B, FRY, FSCN1, FTH1, FTL, FXYD2, FXYD3, FYB1, FYTTD1, FZD2, GABARAPL1, GADD45A, GALNT1, GAPDH, GAPVD1, GAS6, GAS7, GATA3, GATM, GBP1, GBP2, GBP5, GCHFR, GCNT1, GEM, GFRA2, GGT5, GIGYF2, GIMAP1, GIMAP4, GIMAP7, GK, GLA, GLMP, GLRX, GLUD1, GLUL, GM2A, GNA13, GNB2, GNG10, GNG11, GNG12, GNG5, GNL3, GNS, GOLGA4, GOLIM4, GON4L, GPAT3, GPATCH2, GPATCH4, GPCPD1, GPR132, GPR157, GPR171, GPR183, GPR34, GPR65, GPRIN3, GPX3, GRAMD1A, GRB2, GRINA, GRK2, GRK3, GSN, GSTM4, GUSB, GYPC, GZF1, H1-0, H2AX, H4C3, HACD4, HAT1, HAVCR2, HBEGF, HCAR2, HCAR3, HCST, HDAC9, HECA, HECTD1, HERC1, HERPUD1, HES1, HEXA, HEXB, HEXIM1, HIF1A, HINT1, HIPK3, HIVEP1, HLA-DMA, HLA-DOB, HLA-DPA1, HLA-DPB1, HLA-DQA1, HLA-DQA2, HLA-DQB1, HLA-DQB2, HLA-DRA, HLA-DRB1, HLA-DRB5, HLX, HMGN3, HNRNPU, HOOK2, HPGD, HPGDS, HPS5, HRH2, HSPA1B, HSPA5, HSPA6, HSPD1, HSPG2, HSPH1, HTT, HVCN1, HYOU1, ICAM1, IDH1, IDO1, IER3, IFI6, IFNGR2, IFRD1, IGF1, IGF2R, IGFBP4, IGFBP7, IGSF6, IKZF1, IL10, IL10RA, IL13RA1, IL15, IL17RA, IL18BP, IL1B, IL1R2, IL1RAP, IL1RN, IL22RA2, IL23A, IL6R, IL6ST, INSIG1, INTS3, IQGAP2, IQSEC1, IRAG2, IRF1, IRF2, IRF2BP2, IRF4, IRF8, ISG20, ISG20L2, ITGA5, ITGAM, ITGAV, ITGAX, ITGB7, ITM2B, ITM2C, ITPR2, ITPRID2, ITSN1, ITSN2, IVNS1ABP, JAK1, JAK2, JAML, JKAMP, JMJD1C, JMJD6, JMY, JOSD1, JPT1, JUND, KCNAB2, KCNK6, KCNN4, KCTD12, KCTD20, KDELR2, KDM2B, KDM4C, KDM6B, KDM7A, KIAA0930, KIF1B, KIF2A, KIT, KLF10, KLF3, KLF4, KLF5, KLF7, KLF9, KMO, KPNA2, KRT1, KRT10, KRT15, KRT17, KRT2, KRT5, KRT6A, KRT6B, LACTB, LAIR1, LAMP1, LAMP3, LAPTM5, LARP7, LBR, LCE3D, LCP1, LCP2, LDHA, LDLRAD4, LGALS2, LGALS3BP, LGALS7B, LGALS8, LGMN, LILRA5, LILRA6, LILRB1, LILRB2, LILRB3, LILRB4, LILRB5, LIMA1, LIMD2, LIMS1, LLPH, LMO4, LPL, LPXN, LRIF1, LRP1, LRRC25, LRRC8C, LRRK2, LSP1, LST1, LTC4S, LUZP1, LY6E, LY86, LYN, LYPD3, LYRM2, LYST, LYZ, MAF, MAFB, MAFF, MAN1A2, MANBA, MAOA, MAP1LC3B, MAP1S, MAP2K3, MAP3K8, MAP4, MAP4K4, MAP7D1, MAPK6, MAPKAPK2, MAPRE2, MARCKSL1, MARCO, MAT2A, MATK, MBD4, MBOAT7, MBP, MCL1, MCM5, MCOLN1, MCOLN2, MCUB, MCUR1, MDP1, ME1, MED13L, MED31, MEF2A, MEF2C, METRNL, METTL21A, METTL9, MFAP1, MFSD1, MFSD12, MGAT1, MGAT4A, MGP, MGST1, MID1IP1, MIDN, MILR1, MITF, MKNK1, MKNK2, MMGT1, MMP14, MMP19, MMP9, MNDA, MPEG1, MPP1, MRC1, MRFAP1L1, MRPL17, MRPL50, MRPS14, MRPS33, MRTO4, MS4A4A, MS4A6A, MS4A7, MSL1, MSR1, MT-ND3, MT-ND5, MT1M, MTCH1, MTHFD2, MTSS1, MX1, MX2, MXD1, MYADM, MYC, MYCBP, MYCBP2, MYL9, MYLIP, MYO1F, MYO1G, MYO9B, MYOF, N4BP2L2, NAA25, NAAA, NAGK, NAIP, NAMPT, NAPRT, NBPF14, NBPF26, NCF1, NCF4, NCK1, NCOA4, NCOR1, NDEL1, NDRG2, NEMF, NFAT5, NFE2L2, NFKB1, NFKB2, NFKBIA, NFKBID, NFKBIE, NFKBIZ, NHERF1, NIBAN1, NIBAN2, NICOL1, NIN, NINJ1, NIPSNAP2, NIPSNAP3A, NKRF, NLRP3, NMB, NME1, NME4, NMI, NOAZFP, NOP16, NOPCHAP1, NOTCH2, NPC2, NPL, NPTN, NR4A1, NR4A2, NR4A3, NRAS, NRG1, NRIP1, NRP1, NRROS, NSD3, NSUN6, NUB1, NUDT3, NUDT4, NUDT5, NUFIP2, NUMA1, NUMB, NUP214, NUP42, NUP58, OARD1, OAS1, OAZ2, OGA, OLFML2B, OLR1, OPN3, OSBPL11, OSM, OTUD1, OXR1, OXSR1, P2RY13, P2RY14, P2RY6, P3H2, PAFAH1B3, PAG1, PALM2AKAP2, PAM16, PAPSS2, PARM1, PARP14, PARP9, PARVB, PBDC1, PCF11, PCOLCE, PDCD1LG2, PDCD4, PDE4A, PDE4B, PDE4DIP, PDGFB, PDIA4, PDK4, PDLIM4, PDLIM7, PDXDC1, PDXK, PDZD11, PER1, PER3, PFKFB3, PFN1, PHACTR1, PHF14, PHLDA1, PHLDA2, PID1, PIGBOS1, PIK3R1, PILRA, PIM3, PIP4K2A, PIP4P2, PIP5K1A, PKIB, PKP1, PLA2G7, PLAAT3, PLAAT4, PLAC8, PLAC9, PLAU, PLAUR, PLBD1, PLBD2, PLCB2, PLD3, PLD4, PLEK, PLEK2, PLEKHA5, PLEKHO1, PLEKHO2, PLIN2, PLOD3, PLSCR1, PLXDC2, PLXNC1, PNISR, PNPLA2, PNPLA8, PNRC1, POGLUT1, POLE4, POLR1F, POLR2H, POP5, POSTN, POU2F2, PPA1, PPFIBP1, PPIF, PPM1N, PPP1CB, PPP1R10, PPP1R14A, PPP1R14B, PPP1R15A, PPP1R15B, PPP1R21, PPP3R1, PPP6R1, PPT1, PRDM1, PRELID1, PRKACA, PRKACB, PRKAR2B, PRKCD, PRMT7, PRMT9, PRNP, PRRC2A, PRSS3, PSAP, PSD3, PSME2, PSMG3, PSTPIP1, PTAFR, PTGS1, PTGS2, PTPN1, PTPN18, PTPRE, PTPRO, PTTG1, PTX3, PUM2, PUM3, PURB, PXDC1, PXN, PYCARD, QKI, QPCT, QPRT, QSOX1, RAB10, RAB13, RAB20, RAB25, RAB29, RAB30, RAB32, RAB5B, RAB7B, RAB8B, RAC2, RAD21, RALGAPA1, RALGDS, RAMP1, RANBP2, RANGRF, RAP2B, RAPGEF1, RAPH1, RARS1, RASGEF1B, RASSF5, RB1, RB1CC1, RBBP6, RBBP8, RBL2, RBM17, RBM47, RBPJ, RCC2, RCSD1, REL, RERE, REV3L, REXO2, RGCC, RGL1, RGS18, RGS2, RHOB, RHOF, RHOQ, RILPL2, RIN2, RIN3, RIPK2, RIPOR2, RNASE1, RNASE6, RNASET2, RNF130, RNF144B, RNF145, RNFT1, RNMT, RPL13, RPS2, RPS26, RPS27L, RRAD, RREB1, RRM2, RRP7A, RTCB, RTN1, RUBCNL, RUFY4, RXRA, RYBP, S100A10, S100A11, S100A12, S100A14, S100A4, S100A7, S100B, SAFB, SAFB2, SAMD9L, SAMHD1, SAMSN1, SAR1B, SAT1, SATB1, SAV1, SBSN, SCARB1, SCARB2, SCFD1, SCGB2A2, SCN9A, SCOC, SDAD1, SDC2, SDF2L1, SDS, SEC61B, SELENOK, SELENOP, SELENOW, SELL, SELPLG, SEMA4A, SEPTIN9, SERP1, SERPINA1, SERPINB13, SERPINB5, SERPINB9, SERPINE1, SERPINF2, SERPING1, SERTAD1, SERTAD2, SFN, SFT2D2, SGK1, SGPL1, SH3BGRL3, SH3BP2, SH3BP5, SH3KBP1, SH3TC1, SIAH1, SIGLEC1, SIGLEC10, SIPA1L1, SIRPA, SKAP2, SKI, SKIL, SLA, SLAMF7, SLAMF8, SLAMF9, SLC16A3, SLC20A1, SLC25A19, SLC27A3, SLC29A1, SLC2A3, SLC38A1, SLC38A6, SLC39A7, SLC39A8, SLC40A1, SLC43A2, SLC43A3, SLC46A3, SLC4A7, SLC7A11, SLC7A5, SLC7A7, SLC7A8, SLC8A1, SLC8B1, SLC9A9, SLCO2B1, SMAP2, SMCHD1, SMIM30, SNAI1, SNAPC1, SNCA, SNRNP25, SNRNP27, SNX10, SNX9, SOAT1, SOCS3, SOD2, SOX15, SOX4, SP110, SPAG9, SPEN, SPG11, SPIB, SPN, SPP1, SPRED1, SPRED2, SPRR2A, SPRR2E, SPTBN1, SPTSSA, SQSTM1, SRGAP2, SRGAP2C, SRGN, SRSF9, SS18, ST14, ST3GAL1, STAB1, STAG2, STARD8, STAT1, STING1, STK10, STK32C, STK38, STX11, STX4, STXBP2, SUCNR1, SULT1A1, SUSD6, SWAP70, SYAP1, TACSTD2, TAGAP, TAGLN2, TAMALIN, TAP2, TARS1, TASL, TASOR, TBC1D14, TBC1D9, TBXAS1, TCEA3, TCEAL9, TCIRG1, TCTN3, TEN1, TET2, TFEC, TFPI2, TFRC, TGFBI, TGIF1, THBD, THBS1, THEMIS2, TIFAB, TIMP1, TIMP2, TIMP3, TIPARP, TIPE2, TLE4, TLR1, TLR2, TLR4, TM2D1, TMEM106A, TMEM123, TMEM126A, TMEM131, TMEM14A, TMEM150C, TMEM167A, TMEM176A, TMEM176B, TMEM273, TMEM45A, TMEM60, TMEM97, TMPO, TMSB10, TMT1A, TMX4, TNC, TNF, TNFAIP3, TNFAIP6, TNFRSF11B, TNFRSF18, TNFRSF1B, TNFRSF4, TNPO3, TOB1, TOB2, TOR3A, TP63, TPD52L2, TPM2, TPP2, TPRA1, TRADD, TRAF1, TRAPPC2L, TRAPPC8, TREM1, TREM2, TRH, TRIB1, TRIM8, TRMT1, TRMT6, TSC22D2, TSPO, TSPYL2, TTC7A, TTF2, TTYH3, TUBA1A, TUBB, TUBB2B, TUBB3, TUBB4B, TVP23A, TVP23B, TXN, TYRP1, U2AF1L4, UAP1, UBA3, UBAC2, UBAP2L, UBD, UBE2C, UBE2E3, UBE2Q2, UBE2R2, UBE3A, UBL3, UBLCP1, UBR5, UBXN11, UFSP2, UPF3A, UPP1, UQCC5, USF1, USP36, UTRN, VAMP5, VASH1, VAT1, VCAN, VCL, VDR, VEGFA, VEZT, VMO1, VPS37B, VSIG4, WAPL, WARS1, WDFY3, WDFY4, WIPI2, WNK1, WSB1, WTAP, WWP1, XAF1, XBP1, XPO1, YME1L1, YTHDF3, YWHAH, ZBTB7A, ZC3H12A, ZC3H13, ZC3HAV1, ZEB2, ZFAND5, ZFHX3, ZFP36, ZFP36L2, ZMAT2, ZMIZ1, ZMIZ2, ZMPSTE24, ZMYM2, ZNF106, ZNF22, ZNF331, ZNG1E, ZNRD2, ZYX

Column: Table_1.docx-6-Table_S6_Highly_Variable_Genes_Between_Trajectory_Start_and_End_Points
Genes (1040): AAK1, ABCA1, ABCA6, ABHD12, ABHD2, ABHD5, ABL2, ACAP2, ACOT13, ACP2, ACP5, ACTG1, ADA2, ADAM10, ADAM15, ADAM19, ADAMTSL4, ADAP2, ADGRE2, ADGRE5, ADIPOR1, AGPAT2, AGTRAP, AIF1, AKR1B1, ALOX5, AMD1, ANAPC16, ANKH, ANKRD37, ANO6, ANP32B, ANPEP, ANTXR2, ANXA1, ANXA6, AOAH, AOC1, AP1B1, AP1S2, AP3D1, APAF1, APCDD1, APLP2, APOBEC3A, APOC1, APOE, AQP3, AQP9, ARAP1, ARAP2, AREG, ARFGAP3, ARHGAP18, ARHGAP22, ARHGAP24, ARHGAP25, ARHGAP4, ARHGAP5, ARHGAP6, ARHGEF1, ARHGEF6, ARID1B, ARIH1, ARL14EP, ARL4A, ARL4C, ARL4D, ARL5A, ARL5B, ARMCX3, ARPIN, ARRDC3, ASAH1, ASPH, ATF3, ATM, ATOX1, ATP13A3, ATP1A1, ATP1B1, ATP1B3, ATP2A2, ATP5F1D, ATP6V0A1, ATP6V0C, ATP6V1B2, ATP6V1C1, ATP6V1G1, ATP8B4, AVPI1, AZIN1, B2M, B3GNT5, B4GALT1, BAG1, BAG3, BASP1, BATF, BATF3, BBX, BCAS2, BCL2A1, BCL3, BCL6, BEST1, BEX3, BID, BLNK, BLTP2, BLVRA, BLVRB, BNIP3L, BRD2, BRI3, BTG2, C12orf57, C12orf75, C1QA, C1QB, C1QC, C1orf162, C3AR1, C5AR1, C5AR2, C6orf62, C9orf72, CACUL1, CALCRL, CALHM6, CALML3, CALML5, CALR, CAPG, CARD16, CASP1, CAV1, CAVIN2, CCDC167, CCDC170, CCDC6, CCDC85B, CCL17, CCL19, CCL20, CCL22, CCL27, CCL3, CCL3L1, CCL4, CCL4L2, CCNB1, CCND2, CCNH, CCNL1, CCNT2, CCR1, CCR7, CD14, CD1B, CD1E, CD200R1, CD274, CD300A, CD300C, CD300E, CD302, CD36, CD37, CD4, CD40, CD47, CD48, CD52, CD55, CD68, CD80, CD93, CD99, CDC42EP2, CDC42EP3, CDCP1, CDKN1B, CDV3, CEBPB, CEBPD, CELF2, CEP170, CEP350, CERS2, CERS6, CFD, CHCHD1, CHCHD10, CHD1, CHD2, CHMP1B, CHRAC1, CITED2, CKLF, CKS2, CLEC10A, CLEC2B, CLEC4A, CLN8, CLPTM1, CMTM3, CMTM7, CNRIP1, COA1, COCH, COL6A1, COL6A6, COLGALT1, COMMD2, COMP, CORO1A, COTL1, COXFA4L3, CPM, CPVL, CREG1, CREM, CRIP1, CRIP2, CRLF2, CRTAP, CRYL1, CSF1R, CSF2RA, CSF2RB, CSF3R, CSGALNACT2, CSRNP1, CST3, CST6, CST7, CTSA, CTSB, CTSD, CTSL, CTSS, CTTNBP2, CUL4A, CX3CR1, CXCL1, CXCL16, CXCL2, CXCL3, CXCL8, CYB5A, CYBA, CYBB, CYCS, CYP1B1, CYSTM1, CYTH4, DAB2, DAPP1, DCAF12, DCAF6, DCT, DDB2, DDIT3, DDIT4, DDX27, DDX3X, DDX3Y, DENND1B, DENND4A, DGKZ, DHRS9, DIAPH2, DIPK2A, DMKN, DNAJA1, DNAJA4, DNAJB4, DNAJC21, DNM2, DNMT1, DNPH1, DOCK2, DOK2, DPYSL2, DRC9, DSC2, DSC3, DSG1, DSG3, DSP, DUSP1, DUSP10, DUSP2, DUSP3, EBI3, EDEM1, EEA1, EED, EFHD2, EGR1, EHBP1L1, EHD1, EIF2AK2, EIF4A3, EIF4E, EIF4EBP2, EIF4EBP3, ELL2, ELP2, EMB, EMILIN2, EMP3, ENC1, ENG, ENO3, ENTPD1, EP300, EPB41L3, EPN1, EPS8, EPSTI1, EREG, ERGIC1, ERGIC2, ERICH1, ETNK1, ETS2, EVI2A, EVI5, EVL, EZR, F11R, F13A1, FABP4, FAM111A, FAM50A, FAM53C, FAM91A1, FBN1, FBP1, FCER1A, FCER1G, FCGBP, FCGR2A, FCGR2B, FCGRT, FDX1, FES, FGD2, FGD4, FGL2, FILIP1L, FKBP15, FKBP4, FLI1, FLT3, FNIP2, FOS, FOSB, FOSL2, FOXN2, FOXO3, FPR1, FPR3, FRMD4B, FSCN1, FTH1, FTL, FXYD3, FYB1, FYTTD1, G0S2, GABARAPL1, GADD45A, GADD45B, GAS6, GAS7, GASK1B, GATM, GEM, GIMAP4, GJA1, GK, GLA, GLRX, GLUD1, GLUL, GNA13, GNB2, GNG5, GNL3, GNS, GOLGA4, GOLIM4, GPAT3, GPCPD1, GPNMB, GPR155, GPR171, GPR183, GPR34, GPR65, GPRIN3, GRB2, GRK2, GRK3, GRSF1, GSTP1, GUSB, GZF1, H2AX, H2AZ2, H2BC12, HACD4, HAVCR2, HBEGF, HCAR2, HCAR3, HCST, HDAC9, HEATR5B, HECA, HERPUD1, HES1, HEXA, HEXB, HEXIM1, HINT1, HLA-DMA, HLA-DPA1, HLA-DQA1, HLA-DQB1, HLA-DRA, HLA-DRB1, HLA-DRB5, HLX, HMGN3, HNRNPU, HOPX, HPGDS, HRH2, HSP90B1, HSPA5, HSPA6, HSPD1, HSPH1, HTT, HVCN1, HYCC1, ICAM1, ID2, ID3, IDI1, IER3, IFI6, IFITM2, IFNGR2, IFRD1, IGFBP7, IGSF6, IKZF1, IL10, IL10RA, IL15, IL17RA, IL18BP, IL1B, IL1R1, IL1R2, IL1RAP, IL1RN, IL23A, IL32, IL4I1, IL7R, INSIG1, IQGAP2, IQSEC1, IRAG2, IRF2, IRF2BP2, IRF4, IRF8, ISG20L2, ITGA5, ITGAM, ITGAX, ITM2B, ITPR2, ITSN2, IVNS1ABP, JAML, JMJD1C, JMJD6, JMY, JOSD1, JUNB, JUND, KCNAB2, KCNN4, KCTD12, KCTD20, KDELR2, KDM2B, KDM6B, KDM7A, KIAA0930, KIF1B, KIF2A, KLF10, KLF2, KLF3, KLF4, KMO, KPNA2, KRT1, KRT10, KRT14, KRT16, KRT17, KRT2, KRT5, KRT6A, KRT6B, KRT6C, KRTDAP, LACTB, LAD1, LAMP1, LAMP3, LAP3, LAPTM5, LBR, LCE3D, LCP2, LDLRAD4, LEPROT, LGALS7, LGALS7B, LGALS8, LILRA5, LILRB1, LILRB2, LILRB3, LIMCH1, LIMD2, LIMS1, LIPA, LMNA, LMNB1, LPAR6, LPXN, LRIF1, LRP1, LRRC58, LRRK1, LRRK2, LSP1, LST1, LTC4S, LY6D, LY6E, LY75, LY86, LYN, LYPD3, LYST, LYZ, MAF, MAFB, MAFF, MAGOHB, MALT1, MAN1A2, MANBA, MAP1LC3B, MAP2K3, MAP3K13, MAP3K14, MAP3K20, MAP3K8, MAP4, MAP7D1, MAPK6, MAPRE2, MARCKS, MARCO, MAT2A, MATK, MBP, MCL1, MCM5, MCOLN1, MCTP1, MCUB, MCUR1, MDM4, ME1, MEF2A, MEF2C, METRNL, METTL21A, METTL9, MFSD1, MGAT1, MID1IP1, MIDN, MIIP, MILR1, MITF, MKNK1, MMP19, MMP9, MOSPD2, MPEG1, MPP1, MRC1, MRPS33, MS4A6A, MS4A7, MT1M, MTCH1, MTHFD2, MX1, MX2, MXD1, MYADM, MYO1F, MYO1G, MYO9B, N4BP2L2, NAA25, NAAA, NAGK, NAIP, NAMPT, NAPRT, NAV1, NBPF14, NBPF26, NCF4, NCK1, NCOA1, NCOA4, NCOR1, NDE1, NDEL1, NDRG2, NET1, NFE2L2, NFKBIA, NFKBID, NFKBIE, NFKBIZ, NHERF1, NIBAN1, NICOL1, NINJ1, NIPSNAP2, NKRF, NLRP3, NME4, NMRK1, NOTCH2, NPC2, NPTN, NR4A1, NR4A2, NR4A3, NRP1, NRROS, NSD3, NSMCE1, NSUN6, NUB1, NUDT3, NUDT4, NUFIP2, NUMA1, NUMB, NUP214, NUP58, OAS1, OAZ2, OGA, OLR1, OPN3, OPTN, OSBPL11, OSBPL1A, OSGEP, OSM, OTUD1, OXR1, OXSR1, P2RY14, P2RY6, PAG1, PALM2AKAP2, PAM16, PAPSS2, PARVB, PDCD1LG2, PDE4A, PDE4B, PDE4DIP, PDGFB, PDXK, PER1, PER3, PERP, PFKFB3, PFN1, PHACTR1, PHF14, PHLDA1, PHLDA2, PID1, PIK3AP1, PIK3R1, PILRA, PIM3, PIP4P2, PKIB, PLAAT3, PLAU, PLAUR, PLBD1, PLBD2, PLD3, PLD4, PLEK, PLEKHO1, PLEKHO2, PLIN2, PLSCR1, PLTP, PLXDC2, PNISR, PNPLA2, PNPLA8, POGLUT1, POLE4, POLR1F, POSTN, POU2F2, PPA1, PPIF, PPM1K, PPP1CB, PPP1R10, PPP1R15A, PPP1R15B, PPP1R21, PPT1, PRDM1, PRDX1, PRELID1, PRKACB, PRKCB, PRKCD, PRMT9, PRNP, PSAP, PSD3, PSME2, PSTPIP1, PTAFR, PTGS1, PTGS2, PTPN18, PTPRC, PTPRE, PTTG1, PTX3, PURB, PXDC1, PYCARD, QKI, QSOX1, RAB10, RAB13, RAB20, RAB29, RAB32, RAB5B, RAB7B, RAB8B, RAB9A, RABGAP1, RABGAP1L, RAC1, RAC2, RALGAPA1, RALGDS, RASGEF1B, RASSF2, RASSF4, RASSF5, RB1, RB1CC1, RBBP8, RBM17, RBM47, RBPJ, RCC2, REL, RERE, REV3L, RGCC, RGL1, RGS2, RHOB, RHOF, RHOQ, RILPL2, RIN3, RIPK2, RIPOR2, RNASE1, RNASE6, RNASET2, RNF130, RNF145, RPS2, RPS27L, RPS6KA3, RREB1, RTN1, RUFY3, RXRA, RYBP, S100A14, S100A16, S100A2, S100A4, S100A7, SAFB, SAMHD1, SATB1, SAV1, SBSN, SCARB2, SCGB2A2, SCLT1, SDC2, SDF2L1, SDS, SEC61B, SEL1L, SELENOK, SELENOP, SELENOW, SELPLG, SEMA4A, SEPTIN9, SERP1, SERPINA1, SERPINB3, SERPINB4, SERPINB5, SERPINB9, SERPINF1, SERPINF2, SERTAD1, SFN, SFXN3, SGK1, SH3BGRL3, SH3BP2, SH3BP5, SH3PXD2A, SH3TC1, SIGLEC1, SINHCAF, SIRPA, SKAP2, SKI, SKIL, SLAMF1, SLAMF8, SLC25A19, SLC2A3, SLC39A8, SLC40A1, SLC43A2, SLC43A3, SLC46A3, SLC4A7, SLC7A5, SLC7A7, SLC8A1, SLC8B1, SLFN11, SMCHD1, SNAI1, SNAPC1, SNCA, SNX10, SNX9, SOCS3, SOD2, SPAG9, SPEN, SPG11, SPINK5, SPRED1, SPRR2E, SQSTM1, SRSF9, SS18, SSH2, ST3GAL6, STAB1, STAG2, STARD8, STAT1, STAT2, STK10, STK17B, STK38, STK4, STX11, STX12, SUB1, SUSD6, SUZ12, SWAP70, SYAP1, TAGAP, TAMALIN, TAP2, TASL, TBC1D14, TBC1D4, TBXAS1, TDP2, TENT5A, TET2, TFEC, TGFBI, TGFBR2, TGIF1, THBD, THBS1, THEMIS2, TIFAB, TIMP1, TIMP2, TIPARP, TLE4, TLR1, TLR2, TLR4, TMEM106A, TMEM123, TMEM131, TMEM176A, TMEM176B, TMEM273, TMEM60, TMT1A, TMX4, TNC, TNF, TNFAIP3, TNFRSF11B, TNFSF13B, TOB1, TOB2, TOR3A, TPRA1, TRADD, TRAF3IP3, TRAFD1, TREM1, TRIB1, TRIP10, TRMT1, TSC22D2, TSC22D3, TSPO, TSPYL2, TTF2, TTYH3, TUBA1B, TUBA1C, TUBB, TUBB2B, TVP23A, TXN, TXNIP, TYRP1, UAP1, UBAC2, UBE2E3, UBL3, UBXN11, UCP2, UPP1, UQCC5, USP36, USP48, UTRN, VCAN, VDR, VEGFA, VEZT, VMO1, VPS37B, VSIG4, WAPL, WARS1, WDFY2, WDR45B, WIPI2, WSB1, WTAP, WWP1, XAF1, XBP1, YME1L1, YPEL5, YTHDF3, YWHAH, ZBTB7A, ZC3H12A, ZEB1, ZEB2, ZFAND5, ZFP36, ZFP36L2, ZFYVE16, ZNF106, ZNF22, ZNF331, ZNF385A, ZSWIM6, ZYX

Column: Table_1.docx-7-Table_S7_Differentially_Expressed_Genes_Between_NS_and_KD_Groups_in_DC_Subsets_5
Genes (712): A2M, AAK1, ABHD12, ABI3, ACAA1, ACAP2, ACOT7, ACTN1, ACTR3, ADAM15, ADAM19, ADAM28, ADAP2, ADIPOR1, AFF3, AFF4, AGPAT2, AKAP9, AKIRIN1, AKR7A2, ANKLE2, ANKRD37, ANP32B, ANPEP, ANXA4, AOAH, AP1S2, APAF1, AQP3, AREG, ARHGAP24, ARHGAP4, ARHGAP5, ARHGAP6, ARHGEF2, ARL4A, ARL5A, ARL5B, ARL6IP6, ARRDC2, ATF3, ATOX1, ATP1A1, ATP1B1, ATP5F1D, ATP5MC3, ATP6V0A1, AVPI1, B4GALT1, BAG1, BAG3, BCL2A1, BCL3, BCL7B, BIN1, BLOC1S2, BLTP1, BRD2, BRI3, BTG2, BTG3, C11orf98, C1QA, C1QBP, C3AR1, C5AR1, C5orf24, CACUL1, CALCRL, CALHM6, CALML5, CAMK1, CAPG, CASC3, CASP1, CAV1, CAVIN3, CCDC167, CCDC170, CCDC50, CCDC80, CCDC85B, CCDC93, CCL13, CCL17, CCL18, CCL22, CCL3, CCL3L1, CCL4, CCL4L2, CCND2, CCND3, CCRL2, CD14, CD163, CD1A, CD1B, CD300C, CD302, CD55, CD59, CD83, CDC42EP2, CDC42EP3, CEBPB, CEBPD, CFD, CFP, CHCHD1, CHCHD10, CHCHD7, CHD1, CHD2, CHLSN, CHRAC1, CIB1, CISD1, CKS2, CLDN1, CLECL1, CLTB, CMTM3, CMTM7, CNIH1, CNIH4, CNRIP1, COLEC12, COLGALT1, COPS2, COTL1, COX5A, CPED1, CREG1, CREM, CRIP1, CRIP2, CRTAP, CRYL1, CSF1R, CSRNP1, CST3, CST7, CTTNBP2, CX3CR1, CXCL1, CXCL12, CXCL2, CXCL3, CXCL8, CYB5A, CYBB, CYC1, CYSTM1, DAB2, DAP, DCTPP1, DDB2, DDIT3, DDX3X, DEPTOR, DIAPH2, DIPK2A, DMKN, DNAAF9, DNAJA1, DNAJB4, DNAJC1, DOCK8, DPEP2, DPP7, DSC3, DSG1, DSP, DUSP2, DYNLRB1, DYNLT1, EEF1E1, EGR1, EHD1, EHD4, EIF2AK4, EIF4A3, EIF4EBP3, EIF5, EIF6, ELOVL1, EMILIN2, EPN1, EPS8, EPSTI1, ETS2, ETV3, FAAP20, FABP5, FAM111A, FAM162A, FAM174C, FAM50A, FAM53C, FCER1A, FCGR2A, FCGR2B, FCGRT, FCHSD2, FCN1, FHOD1, FILIP1L, FKBP4, FLI1, FLT3, FNBP4, FOLR2, FOSB, FOSL1, FOSL2, FOXO3, FRMD4B, FTH1, FUCA1, G0S2, GAA, GADD45B, GADD45GIP1, GAS6, GAS7, GATM, GEM, GFRA2, GIMAP4, GK, GLA, GLRX3, GLUD1, GNB2, GNG10, GNPTG, GOLT1B, GPCPD1, GPR132, GPR155, GPR183, GPR34, GRB2, GRINA, GTF2B, GTF2H5, GTF3A, GTF3C6, GUK1, GYPC, H1-0, H2AZ2, H4C3, HBEGF, HDAC9, HEBP1, HERC2, HERPUD1, HIGD1A, HINT2, HIVEP1, HLA-DOA, HLA-DRB5, HMG20B, HMGA1, HMGN1, HPCAL1, HSBP1, HSF1, HSPB1, ICAM1, IDH2, IER3, IFI27, IFNGR2, IFRD1, IGF1, IGFBP4, IGFBP5, IGFBP7, IL10, IL10RA, IL13RA1, IL17RA, IL1B, IL1R2, IL32, IL4I1, IL7R, INSIG1, IRF1, IRF8, ITM2B, ITSN1, ITSN2, IVNS1ABP, JAK1, JAK2, JMJD1C, JMJD6, JOSD1, JPT1, JUNB, KDELR2, KDM6B, KIF1B, KLF10, KLF2, KLF3, KLF4, KRT1, KRT10, KRT14, KRT16, KRT17, KRT2, KRT5, KRT6A, KRT6B, KRT6C, KRTDAP, LAGE3, LAIR1, LAMP3, LDHA, LGALS1, LGALS7, LGALS7B, LILRB2, LILRB5, LIPA, LPCAT2, LRIF1, LRMDA, LRP1, LRRC58, LRRFIP2, LSM5, LTB, LY6D, LYN, LYPD3, LYVE1, MAFB, MAFF, MAP1LC3B, MAP1S, MAP2K3, MAP3K13, MAP3K8, MARCO, MAT2A, MBP, MCL1, MCOLN1, MCTP1, MCUB, MCUR1, ME1, MED4, MEF2A, MEF2C, MEF2D, MEPCE, METTL21A, METTL9, MGLL, MGP, MGST1, MICOS10, MID1IP1, MKNK2, MMP12, MMP19, MMP24OS, MMP9, MPST, MRC1, MRPL13, MRPL15, MRPL27, MRPL47, MRPL50, MRPL51, MRPS33, MS4A7, MSR1, MSRA, MTCH1, MTCH2, MTMR14, MYO1G, MZT2A, MZT2B, NAAA, NAPRT, NBPF14, NBPF26, NCF1, NCF4, NCOR1, NDRG1, NDUFAF8, NDUFB3, NEK7, NENF, NFE2L2, NFKBIA, NFKBID, NFKBIE, NFKBIZ, NHERF1, NIBAN2, NICOL1, NINJ1, NIPSNAP2, NLRP1, NLRP3, NME1, NME4, NMI, NOP10, NOTCH2NLA, NR4A1, NR4A2, NR4A3, NRIP1, NRROS, NSUN6, NT5C, NTAN1, NUB1, NUMA1, NUTF2, OAS1, ORMDL2, OSBPL1A, OSTC, OTULINL, OXSR1, PABPC4, PANK2, PAPSS2, PARVB, PAXX, PDCD2, PDE4B, PDGFB, PDIA3, PDLIM7, PER1, PER3, PERP, PFKFB3, PFKP, PFN1, PGLS, PHACTR1, PHPT1, PID1, PIK3AP1, PIK3R1, PIM2, PIM3, PITHD1, PLAU, PLAUR, PLBD1, PLCB2, PLD3, PLD4, PLEK, PLEKHO1, PLGRKT, PMAIP1, PMP22, PNPLA2, PNRC2, POLE4, POLR1F, POLR2A, POLR2I, POLR2J3, POLR2K, POMP, POU2F2, PPIF, PPM1G, PPP1R10, PPP1R15A, PPP1R15B, PRELID1, PRKCD, PRMT9, PSIP1, PSMA1, PSMA2, PSMA3, PSMA4, PSMB5, PSMD11, PSMD14, PSMD7, PSTPIP1, PTGER3, PTGER4, PTGES2, PTGS2, PTMS, PTPN1, PTPN18, PXDC1, PYURF, QPCT, RAB18, RAB20, RAB29, RAB32, RAB4A, RAB5IF, RAC1, RALGAPA1, RALGDS, RAMP1, RAN, RANBP1, RAPH1, RASGEF1B, RASSF1, RASSF5, RBBP8, RBM17, RBM33, RBM47, RC3H1, RCOR1, RCSD1, REEP3, REL, RELB, RELL1, RERE, REXO2, RGCC, RGL1, RHOB, RILPL2, RIN3, RIPK2, RNASET2, RNF115, RNF130, RNF145, RNF166, RNF24, RPS2, RPS27L, RPS4Y1, RTN1, S100A10, S100A11, S100A14, S100A16, S100A2, S100A7, S100A8, S100A9, S100B, SCARB2, SCN9A, SEC61B, SEC61G, SELENOK, SELENOP, SELENOT, SERP1, SERPINB4, SERPINF2, SERPING1, SERTAD1, SFN, SGMS1, SH3BGRL3, SH3BP5, SH3KBP1, SKIL, SLBP, SLC15A3, SLC16A3, SLC25A19, SLC25A24, SLC25A39, SLC27A3, SLC40A1, SLC43A2, SLC4A7, SLC66A3, SLC7A7, SLC8A1, SLFN11, SMARCB1, SMCHD1, SMIM30, SNX10, SNX18, SNX9, SOCS3, SOD2, SOX4, SPAG9, SPTSSA, SQSTM1, SRP19, SRSF9, ST3GAL1, ST6GAL1, STAB1, STARD8, STAT2, STK38, STMP1, STUB1, STX11, SUB1, SUCNR1, SURF1, SYAP1, SYPL1, TAGAP, TAMALIN, TAX1BP3, TBC1D14, TBC1D7, TBC1D9, TCEA3, TFRC, TGFBR2, TGIF1, TIMM17A, TIMM8B, TIPARP, TLR2, TLR4, TMEM123, TMEM126A, TMEM14A, TMEM160, TMEM167A, TMEM50A, TMEM60, TMX4, TNF, TNFAIP2, TNFAIP3, TNFRSF10B, TNFRSF1B, TNS1, TOB2, TOR3A, TP53BP2, TPRA1, TRADD, TRAF1, TRAPPC5, TRIM8, TSC22D2, TSPAN3, TSPYL2, TUBB6, TXN, TXNDC17, TXNDC9, UBAP1, UBE2D1, UBE2L3, UBN1, UBXN11, UQCC5, UQCRFS1, UROS, USP36, USP48, UVRAG, VAT1, VEGFA, VMP1, VPS37B, VPS4A, VSIG4, VSIR, WASF2, WIPI2, WSB1, WWP1, XBP1, YBX1, YPEL2, ZBTB1, ZC3H12A, ZFAND3, ZFAND5, ZFHX3, ZFP36L2, ZMPSTE24, ZNF331, ZNF503, ZNF511, ZNG1A, ZNRD2, ZRSR2, ZYX

Column: Table_1.docx-8-Table_S8_Mendelian_randomization_analysis_results
Genes (41): ARL5B, BCL2A1, CD1B, CD55, CKS2, CREM, CSRNP1, DNAJA1, DUSP2, FOSB, FOSL2, FTH1, GPR183, HERPUD1, ICAM1, IER3, IL1B, INSIG1, KDM6B, LAMP3, MCL1, MMP9, NFE2L2, NFKBIA, NFKBID, NFKBIZ, NLRP3, NR4A1, NR4A2, NR4A3, NUB1, PDE4B, PLAUR, PLEK, PPIF, REL, RPS27L, STX11, TNFAIP3, TXN, ZC3H12A

Column: Table_1.docx-9-Table_S9_Results_of_Bayesian_Colocalization_Analysis
Genes (5): CD1B, NFKBIA, NLRP3, PDE4B, PPIF
